Paper: PMC10349526
Gene lists read by software from the paper's tables and supplementary files (Rummagene). Names were converted to human gene symbols, whatever the organism studied; row order is not kept.

Column: fimmu-14-1209490.pdf-2-Gene
Genes (36): FGF2, ACE, COL18A1, BAX, ALOX5, CX3CL1, ANGPT1, CALCA, CCL2, FN1, ICAM1, ADAM17, FASLG, FGF1, CASP1, FLT1, FAS, F2R, CDH5, AGT, CCL5, EDN2, APOE, IL1B, CASP3, IL11, BCL2, ANXA5, EDN1, HIF1A, EDNRA, F3, CAV1, ENG, HMOX1, CFLAR

Column: fimmu-14-1209490.pdf-2-Gene_1
Genes (36): PTGIS, KLK3, TFPI, SELPLG, PDGFRA, NPPB, KIT, PF4, IL6, ITGB3, TEK, PLAT, PROCR, PLAU, SOD1, SELE, OCLN, ITGAV, NPR1, NOS3, PLG, KDR, ITGA5, THBD, SPHK1, SELL, MMP9, PTK2, MMP2, IL3, PTGS2, MMP1, IL7, PGF, ITGB1, TGFB1

Column: fimmu-14-1209490.pdf-3-Unnamed_0
Genes (12): TNFSF10, THBS1, TNF, ACTB, TYMP, TIMP1, VCAM1, GAPDH, VWF, VEGFA, HPRT1, B2M

Column: Image_1.pdf-1-Unnamed_0
Caption: Odyssey CLx imaging system (LI-COR Biosciences). Uncropped images of western blots are shown in **Supplementary Figures 10-12.**  Click here for additional data file
Genes (10): MAPK10, PAK1, RPS6KA3, MAPKAPK3, MAPKAPK2, MAPK7, CDK2, MAPK8, MAPK9, RPS6KA5

Column: Image_1.pdf-1-Unnamed_3
Caption: Odyssey CLx imaging system (LI-COR Biosciences). Uncropped images of western blots are shown in **Supplementary Figures 10-12.**  Click here for additional data file
Genes (9): PRKG1, PRRT2, PKD1, RPS6KA5, RPS6KA3, RAF1, PRKG2, MAPKAPK3, PRKX
